Gene lists read by software from the paper's tables and supplementary files (Rummagene). Names were converted to human gene symbols, whatever the organism studied; row order is not kept.

Genes (435): ACTB, AK2, ALDH1A1, ANAPC11, ANAPC13, ANXA6, AP1S1, AP2S1, APLP2, APP, APRT, ARF1, ARFGEF3, ARLN, ARPC3, ARPC5, ASAH1, ASPH, ASPHD1, ATOX1, ATP1A1, ATP1B1, ATP5F1B, ATP5F1C, ATP5F1D, ATP5F1E, ATP5IF1, ATP5MC3, ATP5ME, ATP5MF, ATP5MK, ATP5PB, ATP5PD, ATP5PF, ATP6AP1, ATP6AP2, ATP6V0B, ATP6V0C, ATP6V0E1, ATP6V1F, ATP6V1G1, ATRAID, AURKAIP1, B2M, B3GAT3, BANF1, BBLN, BCAP31, BEX1, BEX2, BEX3, BNIP3, BRK1, BSG, BTF3, BUD23, C12orf57, C12orf75, C19orf53, C1orf122, C2CD4B, CALM1, CALM2, CALM3, CALR, CANX, CAPZB, CD164, CD320, CD46, CD63, CD99, CFL1, CHCHD2, CHGA, CHGB, CHID1, CHPF, CIAO2B, CIB1, CISD3, CITED2, CLDN7, CLIC1, CLU, COA3, COA4, COPE, COPZ1, COX14, COX17, COX5B, COX6A1, COX6B1, COX6C, COX7A2, COX7A2L, COX7B, COX7C, COX8A, COXFA4L3, CPE, CRIP2, CST3, CSTB, CTSA, CTSB, CTSZ, CUTA, CYSTM1, DAD1, DBI, DDIT3, DDOST, DEPP1, DNPH1, DPM3, DPP7, DSP, DYNLL1, DYNLT1, ECHS1, EDF1, EEF1A1, EIF1, EIF4G2, ELAPOR1, ELL2, ELOB, EMC10, ENO1, ENPP2, EPCAM, ERH, ERP29, EZR, F10, FBXL15, FIS1, FKBP11, FKBP8, FLOT1, FTH1, FTL, FXYD5, GABARAP, GABARAPL2, GAD2, GAPDH, GC, GCG, GCLM, GEM, GLS, GNAS, GNG5, GPAA1, GPI, GPX3, GPX4, GRN, GSTP1, GTF2H5, GUK1, H2AJ, H2AZ1, H3-3A, HDLBP, HIGD2A, HINT1, HLA-A, HLA-B, HLA-C, HLA-E, HMGN2, HNRNPF, HNRNPK, HSBP1, HSP90AB1, HSP90B1, HSPB1, ISL1, ITGB1, ITM2B, ITM2C, JUN, KCNMA1, KRTCAP2, LAGE3, LAMP1, LAMTOR5, LAPTM4A, LAPTM4B, LDHA, LMAN1, LMAN2, LRPAP1, LSM4, LSM7, MAGED1, MAGED2, MAP1LC3A, MDH1, MDH2, METTL26, MICOS13, MIF, MLF2, MORF4L1, MPC2, MRFAP1, MRPL41, MRPL51, MRPL57, MRPS21, MRPS34, MUC13, MYDGF, MYL12B, MYL6, NAA38, NAXE, NBDY, NDFIP1, NDUFA1, NDUFA2, NDUFA3, NDUFA6, NDUFAB1, NDUFAF3, NDUFB1, NDUFB10, NDUFB11, NDUFB2, NDUFB3, NDUFB4, NDUFB6, NDUFB7, NDUFB9, NDUFC1, NDUFS5, NDUFS6, NDUFS7, NDUFS8, NDUFV2, NFKBIA, NGRN, NHP2, NICOL1, NOP10, NPC2, NPDC1, NUCB1, NUCB2, OAZ1, OST4, P4HA2, PAFAH1B3, PALLD, PAM, PAPOLA, PARK7, PCBD1, PCSK1N, PCSK2, PDIA3, PEBP1, PEMT, PFN1, PFN2, PGAM1, PGK1, PHPT1, PIGT, PIN1, PKM, PLD3, PLIN3, PLOD2, PLPP5, POLR2K, POLR2L, POMP, PPA1, PPDPF, PPIA, PPIB, PPP1R15A, PPP1R1A, PPP2R1A, PPY, PRDX2, PRDX3, PRDX4, PRDX5, PRELID1, PRKAR1A, PRKCSH, PRR13, PSAP, PSMA7, PSMB3, PSMB6, PSMD8, PSME2, PTMA, PTP4A3, PTPRN, PYURF, QDPR, QPCT, RAB11A, RAB2A, RABAC1, RAC1, RBX1, REEP5, RGS4, RHBDD2, RHOA, RNH1, ROMO1, RPL18, RPL23A, RPL29, RPL34, RPL41, RPL6, RPLP0, RPS15, RPS19BP1, RPS25, RPS26, RPS27L, RPS4X, RPS9, RTN4, RTRAF, SAP18, SARAF, SCAND1, SCG2, SCG3, SCG5, SCP2, SEC11C, SEC61G, SELENOH, SELENOK, SEM1, SERF2, SERP1, SERPINA1, SERPINB1, SEZ6L2, SF3B5, SIL1, SKP1, SLC22A17, SLC25A39, SLC25A5, SLC7A2, SMOC1, SNRPD2, SNU13, SOCS1, SOD1, SPCS1, SPINT2, SRP14, SRP9, SSR1, SSR2, SSR4, SSTR2, STRAP, SUMF2, SUMO2, SYT5, TAGLN2, TAX1BP1, TBCB, TCEAL3, TCEAL4, TECR, TIMM17B, TIMP1, TM4SF4, TMBIM6, TMED10, TMED2, TMED3, TMED4, TMEM147, TMEM176A, TMEM176B, TMEM205, TMEM208, TMEM258, TMEM59, TMSB10, TMSB4X, TMX4, TOMM5, TPI1, TPM3, TRAPPC1, TRMT112, TSC22D1, TSPAN3, TTC3, TTR, TUBA1A, TUBA1B, TUBA4A, TUBB4B, TXN, UBB, UBL5, UFC1, UQCC2, UQCR10, UQCR11, UQCRC1, UQCRH, UQCRQ, VAMP8, VGF, VPS28, YBX1, YIF1A, YWHAB, YWHAH, ZC3H12A, ZNF580
Column: mmc4.xlsx-Infected_Mock-Table_S3_Differentially_expressed_genes_from_infected_and_mock_infected_and_bystander_or_bystander_and_mock_contrasts_within_alpha_cells
Caption: bystander, and mock cells revealed broad downregulation of numerous transcripts in infected α cells (**Table S3**)  Table S3. Differentially expressed genes from infected and mock, infected and bystander, or bystander and mock contrasts within α cells, related to Figure 3Selected genes had adjusted p values of less than 0.01 and absolute log2 fold changes values greater than log2(1.5)

Genes (542): ACTB, ACTR3, AK2, ALDH1A1, ANAPC11, ANAPC13, ANXA7, AP1S1, AP2S1, APBB1, APH1B, APLP1, APLP2, APP, APRT, ARF1, ARFGEF3, ARPC3, ARPC5, ASAH1, ASPH, ASPHD1, ATOX1, ATP1A1, ATP1B1, ATP2B1, ATP5F1B, ATP5F1C, ATP5F1D, ATP5F1E, ATP5IF1, ATP5MC1, ATP5MC3, ATP5ME, ATP5MF, ATP5MG, ATP5MK, ATP5PD, ATP5PF, ATP6AP1, ATP6AP2, ATP6V0B, ATP6V0C, ATP6V0E1, ATP6V0E2, ATP6V1F, ATP6V1G1, ATRAID, AURKAIP1, B2M, B3GAT3, BAG1, BANF1, BBLN, BCAP31, BEX1, BEX2, BEX3, BGN, BNIP3, BRK1, BSG, BTF3, BUD23, C12orf57, C12orf75, C19orf53, C1orf122, C2CD4A, C2CD4B, CALD1, CALM1, CALM2, CALM3, CALR, CAPNS1, CAPZB, CCPG1, CCT7, CD151, CD320, CD46, CD63, CD81, CD99, CFL1, CHCHD2, CHGA, CHGB, CHID1, CHPF, CIAO2B, CIB1, CISD3, CITED2, CLDN4, CLDN7, CLIC1, CLU, COA4, COL3A1, COPE, COPZ1, COTL1, COX14, COX17, COX5B, COX6A1, COX6B1, COX6C, COX7A2, COX7A2L, COX7B, COX7C, COX8A, COXFA4L3, CPE, CPNE3, CRIP2, CRYBA2, CST3, CSTB, CTSA, CTSB, CTSZ, CUTA, CYCS, CYSTM1, DAD1, DBI, DDIT3, DDRGK1, DEPP1, DNAJC12, DNPH1, DPM3, DPP7, DPY30, DSP, DSTN, DYNLL1, DYNLT1, DYNLT3, ECHS1, EDF1, EEF1A1, EGFL7, EI24, EIF1, ELAPOR1, ELF3, ELL2, ELOB, EMC10, EMC4, EMC7, ENO1, ENPP2, EPCAM, EPHX1, ERH, ERP29, EZR, FIS1, FKBP11, FKBP8, FLOT1, FTH1, FTL, FUCA2, FXYD3, FXYD5, GABARAPL2, GAD2, GADD45G, GAPDH, GC, GCG, GCH1, GCLM, GEM, GHITM, GLS, GNAS, GNB2, GNG5, GPAA1, GPI, GPX3, GPX4, GRN, GTF2H5, GUK1, H2AJ, H2AZ1, H3-3A, HACD3, HIGD1A, HIGD2A, HINT1, HLA-A, HLA-B, HLA-C, HLA-E, HMGB3, HMGN2, HNRNPA1, HNRNPK, HSBP1, HSD17B10, HSP90AB1, HSP90B1, HSPB1, HSPE1, IFI27L2, IFI6, IGFBP2, IGFBP7, IL32, ISL1, ITGB1, ITM2B, ITM2C, JUN, KCNK1, KCNMA1, KCTD12, KDELR2, KRTCAP2, LAGE3, LAMP1, LAMTOR1, LAMTOR5, LAPTM4A, LAPTM4B, LDHA, LGALS1, LMAN1, LMAN2, LOXL4, LRPAP1, LRRFIP1, LSM4, LSM7, MAGED1, MAGED2, MAP1LC3A, MDH1, MDH2, METTL26, MICOS13, MIF, MLF2, MORF4L1, MPC2, MRPL24, MRPL33, MRPL41, MRPL51, MRPL57, MRPS21, MRPS33, MRPS34, MUC13, MYDGF, MYL12B, MYL6, MZT2A, MZT2B, NAA20, NAA38, NAXE, NBDY, NDFIP1, NDUFA1, NDUFA2, NDUFA3, NDUFA6, NDUFAF3, NDUFB1, NDUFB10, NDUFB11, NDUFB2, NDUFB3, NDUFB4, NDUFB6, NDUFB7, NDUFB9, NDUFC1, NDUFS5, NDUFS6, NDUFS7, NDUFS8, NDUFV2, NDUFV3, NENF, NFKBIA, NHP2, NICOL1, NOP10, NPC2, NPDC1, NR1D1, NUCB1, NUCB2, NUTF2, OAZ1, OS9, OST4, P4HA2, P4HTM, PAFAH1B3, PALLD, PAM, PAPOLA, PAPSS2, PARK7, PARP1, PCBD1, PCSK1N, PCSK2, PDIA3, PEBP1, PEMT, PET100, PFN1, PFN2, PGK1, PHB1, PHPT1, PIGT, PIN1, PKM, PLD3, PLIN3, PLP2, PLPP5, POLR2E, POLR2I, POLR2K, POLR2L, POMP, PPA1, PPDPF, PPIA, PPIB, PPP1R15A, PPP1R1A, PPP2R1A, PRDX2, PRDX3, PRDX4, PRDX5, PRELID1, PRKAR1A, PRKCSH, PRR13, PSAP, PSMA7, PSMB1, PSMB3, PSMB5, PSMB6, PSMD8, PSME1, PSME2, PTMA, PTP4A3, PTPRN, PYURF, QDPR, QPCT, RAB11A, RAB2A, RAC1, RBX1, REEP5, RFX6, RGS4, RHBDD2, RHOA, RHOB, RNASEH2C, RNASEK, ROMO1, RPL18, RPL23A, RPL29, RPL34, RPL37A, RPL41, RPL6, RPLP0, RPS15, RPS19, RPS19BP1, RPS25, RPS26, RPS27L, RPS4X, RPS9, RRBP1, RTN4, RTRAF, S100A11, SAP18, SARAF, SCAND1, SCARB2, SCG2, SCG3, SCG5, SCP2, SEC11C, SEC13, SEC61B, SEC61G, SELENOF, SELENOH, SELENOK, SEM1, SERF2, SERP1, SERPINA1, SERPINB1, SERPINI1, SEZ6L2, SF3B5, SF3B6, SIL1, SKP1, SLC22A17, SLC25A39, SLC25A5, SLC40A1, SLC50A1, SLC7A2, SMARCA2, SMDT1, SMIM14, SMIM24, SMIM26, SMOC1, SNRPC, SNRPD2, SNRPG, SNU13, SOCS1, SOD1, SPCS1, SPCS2, SPINT2, SRI, SRP14, SRP9, SSR1, SSR2, SSR4, SSTR2, STRAP, STUB1, STXBP6, SUB1, SUMF2, SUMO2, SYT5, TAGLN2, TAX1BP1, TBCB, TCEAL2, TCEAL3, TCEAL4, TECR, TFF3, TIMM17B, TIMP1, TM4SF4, TMA7, TMBIM6, TMED10, TMED2, TMED3, TMED4, TMEM147, TMEM14B, TMEM14C, TMEM160, TMEM176A, TMEM176B, TMEM179B, TMEM205, TMEM208, TMEM230, TMEM258, TMEM50A, TMEM59, TMSB10, TMSB4X, TMX4, TOMM5, TPD52, TPI1, TPM3, TRAPPC1, TRAPPC4, TRIR, TRMT112, TSC22D1, TSPAN3, TSTD1, TTC3, TTR, TUBA1A, TUBA1B, TUBA4A, TUBB4B, TUSC3, TXN, UBA52, UBB, UBC, UBE2L3, UBL5, UBXN4, UFC1, UQCC2, UQCR10, UQCR11, UQCRC1, UQCRQ, VAMP8, VGF, VPS28, VPS29, XBP1, YBX1, YIF1A, YIPF3, YWHAB, YWHAH, ZC3H12A, ZNF580
Column: mmc4.xlsx-Infected_Bystander-Gene

Genes (33): ATP5F1B, ATP5F1C, CHGB, CTSA, EIF2AK2, ENO1, EPHX1, FXYD2, GCG, GPI, IFI6, IFIT1, IFIT3, IFITM3, IRF7, ISG15, JUN, KLF6, LY6E, MIF, MX1, NFKBIA, NR1D1, OAS1, PDIA3, PLSCR1, PPP1R15A, PRDX2, PSAP, RPS2, SCG5, TECR, TPI1
Column: mmc5.xlsx-Infected_Mock-Table_S4_Differentially_expressed_genes_from_infected_and_mock_infected_and_bystander_or_bystander_and_mock_contrasts_within_beta_cells
Caption: nuclear factor κB (NF-κB)-regulated genes associated with cellular stress in infected cells (Figure 3D; **Table S4**)  Table S4. Differentially expressed genes from infected and mock, infected and bystander, or bystander and mock contrasts within β cells, related to Figure 3Selected genes had adjusted p values of less than 0.01 and absolute log2 fold changes values greater than log2(1.5)

Genes (9): ATP1B1, ATP5F1B, CHGB, JUN, KLF6, LAPTM4A, NFKBIA, NR1D1, TPI1
Column: mmc5.xlsx-Infected_Bystander-Gene

Genes (5): ADAR, IFI6, PPM1K, SST, STAT1
Column: mmc5.xlsx-Bystander_Mock-Gene

Genes (303): A1CF, ACOT13, ADCYAP1, AKR1C1, AKR1C3, ALDH1A1, ALDOA, ANGPTL4, ANXA2, ANXA3, ANXA5, APLP1, APOH, ARFGEF3, ARRDC4, ARX, ASPH, ASPHD1, ATP1B1, ATP2B1, ATP6AP1, ATP6AP2, ATP6V0B, ATRAID, BACE2, BCAM, BSG, BTF3, BUD23, CACNB2, CALD1, CAPN2, CAV2, CCL2, CD164, CD24, CD320, CD9, CD99, CD99L2, CDC42EP1, CELF3, CHGB, CLDN10, CLU, CNN3, CNTN1, COTL1, COXFA4, CPE, CPNE3, CRH, CRYBA2, CTSZ, CYB5A, DDIT4, DEFB1, DHRS7, DPM3, DPP4, DPP7, EEF1D, EGFL7, EIF3E, EIF4EBP1, ELAPOR1, ELL2, EMC10, ENAH, ENPP2, EPG5, EPHX1, ETFDH, ETS2, EVA1A, F10, FABP5, FAP, FEV, FKBP11, FLNA, FSTL3, FSTL5, FTH1, FXYD3, FXYD5, G6PC3, GAD2, GADD45G, GC, GCG, GCH1, GCLM, GLS, GNAI1, GPX2, GPX3, GRIA3, GRSF1, GSN, HADH, HEBP1, HIGD1A, HIPK2, HLA-A, HLA-E, HMGB1, HMGB3, HSD17B14, ID1, IER3, IFITM2, IFITM3, IGFBP2, IL32, INS, IRX2, ISL1, JUN, KCNJ6, KCNMA1, KIF12, KRT7, LCN2, LDLRAP1, LGALS1, LGALS3, LITAF, LRPAP1, LRRC24, MAFB, MAPRE1, MARCHF8, MARCKSL1, MBOAT2, MIA2, MLIP, MOB1B, MPC2, MSN, MTDH, MUC13, MYH10, MYL12A, MYL12B, MYO10, NAA20, NACA, NEUROD1, NINJ1, NPDC1, NPNT, NPTN, NPTX2, NUCB1, NUPR1, NUPR2, OSTC, P4HTM, PAK3, PAM, PAPPA2, PAPSS2, PARM1, PAX6, PCSK2, PDE3B, PDK3, PDK4, PDZK1IP1, PEMT, PHPT1, PHTF2, PIGT, PLD3, PLIN3, PLK2, PLOD3, PMEPA1, POLD4, POPDC3, PPP1R1A, PPP2R2B, PRDX4, PRSS23, PTMA, PTP4A3, PTPRN, PTPRN2, PYCARD, QDPR, QPCT, RAB32, RAB3C, RAC1, RALA, RBP1, RBPMS, RCAN2, REEP3, REG1A, RFX6, RGS17, RGS4, RPL10, RPL13, RPL14, RPL18A, RPL22L1, RPL23, RPL24, RPL29, RPL32, RPL34, RPL35A, RPL7, RPLP1, RPS13, RPS14, RPS18, RPS19, RPS23, RPS6, S100A11, S100A6, SAT1, SCD5, SCG2, SCG5, SCGB2A1, SCGN, SELENOW, SERPINA10, SERPING1, SEZ6L2, SFT2D1, SH3RF1, SLC22A17, SLC29A4, SLC36A4, SLC38A4, SLC7A2, SMARCA1, SMIM24, SMOC1, SMPD1, SOCS1, SOD2, SOX4, SPC25, SPCS1, SPHK1, SPINK4, SPINT2, SPP1, SPTSSB, SRI, SSR4, SSTR2, SSX2IP, ST18, STMN2, STXBP6, SVIL, SYNE2, SYP, SYT5, TACSTD2, TC2N, TENT5A, TIMP2, TM4SF4, TMED3, TMED4, TMEM176A, TMEM176B, TMEM236, TMEM37, TMEM45B, TMSB4X, TMX4, TNFRSF12A, TP53I13, TPM1, TPT1, TRAM1, TSHZ2, TSPO, TTC39A, TTR, TUBA1A, TUSC3, USH1C, VGF, VWA5B2, WFS1, WLS, YBX3, YWHAZ, ZBTB20, ZFP36L1, ZFP36L2, ZYX
Column: mmc3.xlsx-alpha-Table_S2_Marker_genes_differentially_expressed_by_cell_types_with_at_least_3_cells_in_each_infected_and_mock_sample_per_donor
Caption: nevertheless, annotated cell types expressed canonical marker genes across samples (Figures S3D and S4A; **Table S2**)  Table S2. Marker genes differentially expressed by cell types with at least 3 cells in each infected and mock sample per donor, related to Figure 3Selected genes had a maximum p value within any infected or mock donor sample of 0.05

Genes (516): ABCC8, ACADVL, ACAT1, ACOT9, ACTB, ACTG1, ACTN1, ACTN4, ACTR3, ADCYAP1, AGRN, AGTRAP, AKAP13, AKR1C1, AKR1C3, ALB, ALDOB, AMBP, ANGPTL4, ANO6, ANPEP, ANXA3, ANXA4, ANXA5, ANXA7, AOPEP, AP2S1, AP3S1, APMAP, APOBEC2, ARPC2, ASAP1, ASS1, ATOX1, ATP6V1G1, B2M, BACE2, BEX1, BEX2, BID, BLVRB, BMP5, BRI3, BTG3, C14orf132, C1R, C1S, C1orf21, C3, CACNA2D1, CADM1, CALM3, CAMK2B, CAP1, CAPG, CAPNS1, CARHSP1, CASP4, CAV2, CCDC50, CCL2, CCN1, CCN2, CCT2, CD151, CD44, CD47, CD59, CD72, CD74, CD81, CD9, CD99, CDC42EP1, CDCP1, CDH1, CDKN1C, CELA3A, CFB, CFL1, CHGA, CIRBP, CITED2, CLDN1, CLDN10, CLGN, CLIC1, CLIC4, CNN2, CNN3, CNP, COL18A1, COXFA4, COXFA4L3, CP, CPA1, CPB1, CPE, CRYAB, CSRP1, CTNNA1, CTNNAL1, CTNNB1, CTRB1, CTRB2, CTSC, CTSD, CTSH, CTSS, CTTN, CUTA, CXCL2, CXCL8, CYBA, CYP3A5, CYSTM1, CYYR1, DAB2, DACH2, DBN1, DEFB1, DHRS2, DHRS3, DHRS7, DLK1, DNAJB9, DNAJC12, DSC2, DUSP1, DUSP26, DUSP4, EDARADD, EDN1, EEF1A2, EEF1B2, EEF1D, EFHD2, EFNA1, EGFL7, EGR1, EIF4A2, ELAVL4, ELF3, ELMO1, ELOVL1, EMP3, ENAH, ENO2, EPS8, ERGIC1, ERLEC1, ERO1B, EZR, FABP5, FAM107B, FAM3B, FBLIM1, FCGRT, FILIP1L, FKBP1A, FLNA, FLNB, FN1, FNDC3B, FOSL2, FSTL3, FURIN, FXYD5, G6PC2, GAD2, GALNT2, GATM, GC, GCGR, GDF15, GLUL, GNAS, GNG12, GNG4, GNG5, GPSM1, GRINA, GSN, GSTA1, GSTP1, GYPC, H1-0, H2AJ, HADH, HERPUD1, HIF1A, HLA-B, HLA-DRB1, HMGA1, HNRNPAB, HOPX, HPN, HSPB1, IAPP, ICAM1, IDH2, IDS, IER2, IER3, IFITM2, IFITM3, IGF2, IGFBP2, IGFBP6, IGFBP7, IL32, IMPA2, INS, INSR, IRF1, ITGA2, ITGB1, JPT1, JUN, KDELR1, KIF21A, KLF3, KLF6, KRT19, KRT7, KRT8, LAMB3, LAMC1, LAMC2, LBH, LCN2, LDHA, LGALS1, LGALS2, LGALS3, LIMA1, LITAF, LMNA, LMO1, LMO4, LPP, LRRC42, LRRFIP1, LYPD1, LYSMD2, LYZ, MAP1LC3A, MAP4, MAPRE3, MARCKS, MARCKSL1, MCL1, MCUB, MDH2, MGAT4B, MGLL, MGST1, MMP14, MMP7, MPST, MSN, MT-ATP8, MT-CO1, MT-CO2, MT-CO3, MT-CYB, MT-ND1, MT-ND3, MT-ND4L, MT-ND6, MT1G, MUC1, MUC13, MYH9, MYL12A, MYL12B, MYL6, MYO10, MYO3A, NAPA, NCOA7, NDFIP1, NEDD9, NEFM, NEUROD1, NFIB, NFKBIZ, NKX2-2, NKX6-1, NMB, NNMT, NOP10, NPTX2, NPY, NUCB2, NUPR1, NUTF2, OLFM4, OTULINL, P4HA2, PAPSS2, PAX6, PCP4, PCSK1, PCSK1N, PCSK2, PDE4DIP, PDLIM3, PDLIM4, PDLIM7, PDX1, PDZK1IP1, PFDN5, PFN1, PFN2, PGLS, PHGDH, PHLDA1, PKIB, PLA2G1B, PLAUR, PLCB4, PLCXD3, PLIN2, PLIN3, PLOD2, PLPP1, PLPP2, PLS3, PMEPA1, PNLIP, POLD4, POLE4, PPIA, PPIC, PPM1K, PPP1CA, PPP1R14B, PPP1R1A, PPP4C, PRELID1, PRSS1, PRSS2, PRSS23, PRSS3, PRSS8, PRUNE2, PSMA7, PSME2, PTP4A2, PTPA, PTPRN, PTTG1IP, PYCARD, RAB20, RAB32, RAB3B, RAC1, RALA, RAMP1, RARRES2, RASD1, RBP4, RBPMS, RCAN1, REG1A, REG1B, REG3A, RER1, RGS16, RGS9, RHOB, RHOC, RNASE1, RNF130, RNF181, RNF213, RPL10, RPL17, RPL18A, RPL22L1, RPL27, RPL28, RPL29, RPL39, RPLP0, RPLP1, RPLP2, RPS12, RPS16, RPS19, RSU1, S100A10, S100A11, S100A13, S100A16, S100A6, SAMD11, SAT1, SCG3, SCGN, SDC4, SEC11C, SELENOM, SEPTIN9, SERF2, SERINC1, SERINC2, SERPINA1, SERPING1, SEZ6L2, SFT2D1, SGK1, SH3BGRL3, SH3RF1, SIGIRR, SIL1, SLC16A3, SLC25A4, SLC25A5, SLC30A8, SLC38A1, SLC40A1, SLC4A4, SLC6A6, SLPI, SMIM22, SMIM24, SMIM3, SMPDL3A, SNAP25, SNRPB, SOCS2, SOD2, SORL1, SOX4, SPATS2L, SPHK1, SPINK1, SPINT1, SPP1, SPTBN1, SRPRB, ST3GAL6, STBD1, STK17A, STMN1, STX1A, SVIL, SVIP, SYT13, SYT4, TACC1, TACSTD2, TAGLN2, TAGLN3, TC2N, TCERG1L, TCIM, TCIRG1, TECR, TERF2IP, TES, TFF3, TFPI, TFPI2, TGIF1, TIMP3, TINAGL1, TLN1, TM2D3, TM4SF1, TM4SF4, TMBIM1, TMC5, TMEM37, TMEM45B, TMEM59, TMEM70, TMOD1, TMOD3, TMSB10, TMSB4X, TNFRSF12A, TNFSF10, TNIP1, TP53I11, TPM1, TPM4, TPST2, TRIM28, TRIM47, TRIP6, TSC22D1, TSPAN1, TSPAN14, TSPAN8, TSPO, TST, TTR, TUBB6, TXN, TYMP, UCHL1, VGLL4, VIM, WDR1, WWTR1, XBP1, YBX3, YWHAB, YWHAZ, ZFP36, ZFP36L1, ZNF385D, ZYX
Column: mmc3.xlsx-beta-Gene

Genes (161): ABCB1, AKR1C1, AKR1C3, ALDH1A1, ALDOA, ANGPTL4, ANXA2, ARFGEF3, ARHGAP18, ARX, ATP1B1, BACE2, BEX1, BMERB1, C1S, C3, CADPS, CALY, CAMK2N1, CARTPT, CAV2, CCL2, CCN1, CD24, CD9, CDC42EP1, CHRM3, CLDN10, CLDN7, CLU, CMTM8, CNN3, COXFA4, CPE, CTSH, CYB5A, CYBA, DDIT4, DLK1, DNAJC15, EBPL, EIF4EBP1, ELL2, EMC10, ENO1, ENTPD2, EPHX1, ETS2, ETV1, FABP5, FAM162A, FGB, FSTL3, FXYD2, GAPDH, GATM, GCNT3, GDF15, GNG4, GSTP1, GYPC, HADH, HPGD, HPN, ID3, IER3, IFITM2, IFITM3, IL32, INA, KRT19, KRT7, LCN2, LDHA, LGALS1, LGALS3, LY6H, MANF, MEIS2, MMP14, MSN, MT-ND2, MT1G, MUC1, MYL12A, NPDC1, NPW, NR0B1, NUPR1, OLFM4, PARM1, PBXIP1, PCSK1N, PDLIM1, PDLIM7, PDZK1IP1, PEG10, PERP, PGK1, PKIB, PODXL2, PPIA, PPIC, PPY, PRDX5, PRKACB, PTP4A3, PTPRN2, QDPR, QPCT, QSOX1, RAP1GAP, RCAN2, S100A16, SCG2, SCG5, SCGB2A1, SDC4, SEC11C, SEMA3E, SERINC2, SERPING1, SERTM1, SFT2D1, SLC22A17, SLC25A3, SLC40A1, SLITRK6, SMOC1, SOX4, SPP1, SSR3, STMN2, SUCNR1, SYPL1, TACSTD2, TAGLN2, TCIRG1, TESC, TM4SF1, TM4SF4, TMEM123, TMEM176A, TMEM176B, TMEM37, TMEM45B, TMEM59L, TMOD1, TMSB10, TMSB4X, TNFRSF11B, TNFRSF12A, TNFSF10, TRAM1, TRIM47, TUBB, TUBB2A, UCHL1, VIM, YBX3, ZFP36L1
Column: mmc3.xlsx-gamma-Gene

Genes (301): ABRACL, ACADVL, ACTB, ACTG1, ADCYAP1, AGT, AKR1C1, AKR1C3, ALDH1A1, ALDOA, ANXA11, ANXA2, ANXA3, ANXA4, ANXA5, ARFGEF3, ARLN, ARPC2, B2M, BACE2, BCHE, BLVRB, BNIP3L, BTF3, BTG1, C12orf75, C3, CALR, CAP1, CAPG, CAPZB, CAV2, CCL2, CCN1, CCNI, CD151, CD44, CDC42EP1, CDKN1A, CFL1, CNN3, COTL1, COX4I1, COX6B1, COXFA4, CTNNA1, CTSH, CYBA, DBI, DDIT4, DHRS2, DHRS3, DNAJC15, DNPH1, DPYSL3, DUSP23, EDF1, EEF1A1, EEF1B2, EEF1D, EHF, EIF4EBP1, EMP3, ENO1, EPHX1, FAM162A, FAU, FBLIM1, FFAR4, FLNA, FRZB, FSTL3, FTH1, FTL, FUNDC2, FXYD5, G6PC2, GABRB3, GADD45GIP1, GAPDH, GATM, GDF15, GHSR, GRINA, GSN, GSTA1, GSTP1, GYPC, HEPACAM2, HHEX, HLA-B, HMGN1, IAPP, ICAM1, ID3, IDH2, IDS, IFITM2, IFITM3, IGFBP7, IL32, ITGA2, ITGB1, JAK1, JPT1, KDELR1, KLF6, KRT7, KRTCAP3, LAPTM4B, LBH, LCN2, LCORL, LEPR, LGALS1, LGALS3, LMNA, LY6E, LY6H, MAP1B, MARCKS, MEST, MMP14, MRPL52, MS4A8, MSN, MT1E, MT1G, MT2A, MTDH, MUC1, MYDGF, MYH9, MYL12A, MYL12B, MYL6, NACA, NHERF1, NHP2, NINJ1, NMB, NOP53, NPC2, NPM1, NUPR1, NUTF2, OAZ1, OLFM4, OPRD1, P4HB, PABPC1, PCBP2, PCLO, PCP4, PCSK1, PCSK1N, PDLIM1, PDLIM7, PDZK1IP1, PEBP1, PFN1, PGK1, PGLS, PKIB, PKM, PLIN2, PMEPA1, POLD4, POMP, PPDPF, PPIA, PPIC, PPP1CA, PRDX1, PRDX5, PRDX6, PRG4, PRKACB, PSAP, PSMA7, PTMA, PTPRN, RAB32, RAC1, RACK1, RARRES2, RBP4, RCAN3, RGS2, RHOA, RNF181, RNH1, RPL10, RPL10A, RPL11, RPL13A, RPL14, RPL15, RPL18, RPL18A, RPL19, RPL24, RPL26, RPL27, RPL28, RPL29, RPL30, RPL31, RPL32, RPL34, RPL35, RPL35A, RPL37, RPL39, RPL4, RPL41, RPL5, RPL6, RPL7, RPL7A, RPL8, RPL9, RPLP0, RPLP1, RPLP2, RPS12, RPS13, RPS14, RPS15, RPS15A, RPS16, RPS18, RPS19, RPS2, RPS21, RPS24, RPS25, RPS26, RPS27, RPS27A, RPS28, RPS3, RPS3A, RPS4X, RPS5, RPS6, RPS7, RPS8, RPSA, RRBP1, S100A11, S100A16, SAT2, SEC11C, SEC61B, SERPINB6, SERPING1, SFT2D1, SH3BGRL3, SLC25A3, SLC25A6, SLC75A1, SOD2, SOX4, SPHK1, SPP1, SPTSSA, SSR2, SSR3, SST, SURF4, TACSTD2, TAGLN2, TCIRG1, TM4SF1, TMBIM1, TMBIM6, TMEM123, TMSB10, TMSB4X, TMX4, TPI1, TPM1, TPM3, TPM4, TPT1, TRAPPC1, TSPAN13, TSPO, TUBA1C, TXN, TXNDC17, TXNIP, TYMP, UBA52, VAMP8, VDAC1, VDAC2, YBX3, ZFP36L1, ZYX
Column: mmc3.xlsx-delta-Gene

Genes (879): ABHD12, ABI2, ACAP2, ACLY, ADCYAP1, ADH1C, AGT, AHI1, AIG1, AKIRIN2, AKR1C1, AKR1C2, AKR1C3, ALB, ALDH9A1, ALDOB, ANGPTL4, ANKH, ANKRD12, ANKRD37, ANP32B, ANPEP, ANXA10, ANXA4, ANXA5, ANXA6, ANXA7, AOX1, AP2M1, APBB1, APH1B, APLP1, APLP2, APMAP, APOBEC2, APP, ARF1, ARF4, ARF5, ARFGEF3, ARG2, ARHGAP18, ARID5B, ARL8B, ARMCX3, ASAH1, ASAP1, ASL, ATP1B3, ATP2B1, ATP5F1A, ATP5F1B, ATP5MC3, ATP5PB, ATP6AP1, ATP6AP2, ATP6V0B, ATP6V0C, ATP6V0D1, ATP6V0E1, ATP6V0E2, ATP6V1A, ATP6V1B2, ATP6V1D, ATP6V1E1, ATP6V1F, ATP6V1G1, ATP6V1H, ATRAID, ATXN10, AZGP1, B3GNT7, B9D1, BACE2, BAG3, BAIAP2L1, BCAM, BCAT1, BCL2L15, BEX1, BEX3, BEX4, BSG, BTG3, C14orf132, C1D, C1GALT1, C2CD4A, C3, C5orf15, C6orf136, CA12, CA9, CACNA2D1, CACYBP, CADM1, CALCOCO2, CALD1, CALM1, CALM2, CAMK2B, CAMK2N1, CAMLG, CAPZA2, CAPZB, CCDC47, CCT8, CD14, CD164, CD200, CD24, CD320, CD44, CD55, CD63, CD74, CD81, CD82, CD99, CDC42EP3, CDKN1C, CDS2, CEBPD, CEL, CELA2A, CELA3A, CELA3B, CFAP36, CFB, CHD9, CHGA, CHGB, CHID1, CHMP5, CHPF, CHST9, CIRBP, CISD1, CLDN4, CLGN, CLPS, CLTA, CLTC, CNIH1, CNP, CNTN1, COL18A1, COX7A1, COX8A, COXFA4L3, CP, CPA1, CPA2, CPB1, CPE, CPLX2, CPM, CPNE3, CRIP2, CRYBA2, CST3, CTBS, CTNNB1, CTRB1, CTRB2, CTRC, CTRL, CTSA, CTSB, CTSL, CTSZ, CUTA, CXCL17, CYB5A, CYB5R3, CYBA, CYCS, DAD1, DDR1, DDX24, DDX5, DEGS1, DEPP1, DHRS2, DHRS7, DLK1, DNAJA1, DNAJA2, DNAJB6, DNAJB9, DNAJC7, DNAJC8, DPEP1, DPM3, DPP6, DPP7, DPYSL2, DRAP1, DST, DUOX2, DUOXA2, DUSP23, DUSP26, DUSP4, DUT, DYNC1H1, DYNLT3, EDF1, EDIL3, EEF1A1, EEF1A2, EEF1B2, EEF1D, EFHD2, EFR3A, EID1, EIF1B, EIF4EBP1, ELAPOR1, ELAVL4, ELF3, ELMO1, ELOVL5, EMC10, EMC7, EMP3, ENO2, ENPP2, EPCAM, EPHX1, ERBB3, ERH, ERO1B, ERP27, ERP29, ESD, ETNK1, EWSR1, F3, FAM107B, FAM13A, FAM162A, FAM3B, FBP1, FBXO2, FBXO7, FDX1, FGG, FGL1, FKBP11, FUCA2, FUNDC2, FURIN, FUS, FXYD2, G3BP1, G3BP2, G6PC2, G6PC3, GABARAP, GABARAPL2, GABRB3, GAD2, GALK1, GALNT2, GATM, GCH1, GDF15, GDI1, GEM, GHITM, GIPC2, GJB1, GLB1, GNAI1, GNAI2, GNAO1, GNAS, GNG2, GNG4, GNPDA1, GOLGA2, GPI, GPX3, GRINA, GRN, GRSF1, GSN, GSTA1, GSTA2, GSTM3, GTF2A2, GUCY1A1, GYPC, HADH, HDHD3, HERPUD1, HEXB, HHLA2, HILPDA, HLA-A, HLA-C, HMGN2, HNRNPA2B1, HNRNPH3, HNRNPU, HOMER2, HOPX, HSD17B14, HSP90AA1, HSP90AB1, HSPA5, HSPA9, HSPB1, HSPD1, HSPH1, HTATSF1, IAPP, ID4, IDH2, IDS, IER3, IFI27L2, IFI6, IFITM3, IGFBP2, IGFBP5, IGFBP7, IL18, IL32, IMPA2, INA, INHA, INS, INSR, ISCU, ISL1, ISYNA1, ITGA1, ITM2B, ITM2C, ITPRID2, JPT1, JUNB, KCNJ6, KCNK1, KCNK3, KCNMA1, KDELR1, KIF21A, KIF3A, KIF5C, KLF10, KLF6, KLK1, KRTCAP3, LAMP1, LAMP2, LAMTOR1, LAPTM4A, LDHA, LDLRAP1, LGALS2, LGALS3BP, LGMN, LIMCH1, LMBRD1, LRG1, LRPAP1, LRRC42, LTAP1, LTB, LY6E, LYPD1, LYRM2, LYSMD2, LYZ, M6PR, MACROH2A1, MAFB, MAGED1, MAGED2, MAGEH1, MAN1A1, MAP1B, MAP1LC3A, MAP9, MAPRE1, MAPRE2, MAPRE3, MCL1, MCOLN1, MDH1, MDH2, MEAF6, MECOM, MED27, MEIS2, MGLL, MGST1, MICOS13, MLF2, MLLT11, MLXIP, MLXIPL, MORF4L1, MORF4L2, MPC2, MPHOSPH8, MPST, MRPL18, MRPL34, MRPL41, MT-ATP6, MT-ATP8, MT-CO1, MT-CO2, MT-CO3, MT-CYB, MT-ND1, MT-ND3, MT-ND4, MT-ND4L, MT-ND5, MT1E, MT1F, MT1G, MT1H, MT1M, MT1X, MT2A, MUC1, MXRA5, MXRA7, MYH10, MYO3A, N4BP2L2, NAA20, NAPA, NAXE, NDFIP1, NDRG1, NDUFA1, NDUFA12, NDUFAF3, NDUFB2, NDUFB6, NDUFB9, NDUFS3, NDUFS7, NELFCD, NENF, NEU1, NEURL1, NEUROD1, NFIB, NFKBIZ, NGRN, NHSL3, NIBAN1, NIBAN2, NICOL1, NKX2-2, NKX6-1, NOL3, NOP53, NOSIP, NPC2, NPDC1, NPTN, NR0B1, NR3C1, NR5A2, NRG4, NRP1, NSRP1, NUCB1, NUCLEOLIN, OAT, OCIAD1, OLFM4, OPTN, ORAI2, ORMDL1, OS9, OSMR, OTULINL, P4HTM, PACS1, PAFAH1B1, PAIP2, PAK3, PALLD, PAM, PAPSS2, PARM1, PARVB, PAX6, PCDH17, PCLO, PCMT1, PCP4, PCSK1, PCSK1N, PCSK2, PDE4DIP, PDHB, PDIA3, PDK3, PDLIM4, PDX1, PDZK1IP1, PEG10, PEMT, PFN2, PGAM1, PGCKA1, PGGHG, PGM1, PGM2L1, PHETA1, PHF1, PHTF2, PIAS1, PIGT, PIP4P2, PITHD1, PKIG, PKM, PLA2G1B, PLCXD3, PLD3, PLK2, PLPPR2, PMVK, PNLIP, PNLIPRP1, PNMA1, PNMA2, PODXL2, POLD4, POLR2C, POR, PPL, PPP1R15A, PPP1R1A, PPP2R1A, PPT1, PPY, PRDX1, PRDX2, PRDX3, PRG4, PRKACB, PRKAR1A, PRNP, PRPF19, PRPS2, PRSS1, PRSS2, PRSS23, PRSS3, PRUNE2, PSAP, PSIP1, PSMB1, PSMB5, PSMC5, PSMD1, PSMD2, PSMD8, PTGES2, PTGES3, PTGR1, PTMA, PTMS, PTOV1, PTP4A3, PTPRF, PTPRN, PTPRN2, PUF60, PYURF, QDPR, QPCT, RAB11B, RAB11FIP1, RAB14, RAB2A, RAB3B, RAB3GAP2, RAB7A, RACK1, RAD21, RAMP1, RAN, RARRES2, RASD1, RASEF, RASGRP3, RBM39, RBP4, RCAN2, RCAN3, RCN1, RDH11, REG1A, REG1B, REG3A, REG3G, RGS16, RGS9, RHBDD2, RHOD, RNASE1, RNF130, RNF167, RNF213, RNH1, RNPS1, RPL10, RPL10A, RPL11, RPL12, RPL13, RPL13A, RPL14, RPL18A, RPL23, RPL26, RPL27, RPL27A, RPL28, RPL29, RPL31, RPL32, RPL34, RPL35, RPL35A, RPL36, RPL36A, RPL37, RPL37A, RPL39, RPL41, RPL7, RPL7A, RPL8, RPL9, RPLP0, RPLP1, RPLP2, RPS11, RPS12, RPS13, RPS14, RPS15, RPS15A, RPS16, RPS18, RPS19, RPS2, RPS20, RPS21, RPS24, RPS25, RPS27, RPS28, RPS29, RPS3, RPS3A, RPS4X, RPS5, RPS6, RPS8, RPS9, RPSA, RRAGA, RRBP1, RSF1, RTF2, RTL8C, RTN3, RTN4, S100A11, SAMD11, SAP18, SARS1, SAT1, SCAMP3, SCARB2, SCD, SCG2, SCG3, SCG5, SCGB2A1, SCGN, SDC2, SDC4, SDF2, SDF4, SEC11A, SEC11C, SEC61B, SELENOF, SELENOK, SELENOM, SELENOT, SENP6, SEPTIN7, SERINC1, SERINC3, SERP1, SERPINA3, SERPINA4, SERPINB1, SERPINE2, SEZ6L2, SF3B2, SGCE, SGK1, SGPP2, SKP1, SLC22A17, SLC25A37, SLC25A4, SLC25A5, SLC29A4, SLC30A8, SLC36A4, SLC38A4, SLC38A5, SLC39A6, SLC39A7, SLC3A2, SLC66A3, SLC6A6, SLC6A8, SMARCA1, SMC3, SMIM29, SMPD1, SMPDL3A, SNAP25, SNX17, SOCS2, SOD2, SORL1, SOX4, SPAG4, SPCS1, SPHK1, SPINK1, SPINT2, SPON2, SRP9, SRPRA, SRSF10, SRSF5, SSR4, SST, SSTR2, ST13, ST3GAL6, STAT3, STBD1, STIP1, STK17A, STMN2, STRAP, STX1A, STXBP1, SUB1, SURF2, SYCN, SYP, SYT11, SYT13, SYT4, SYT5, SYT7, TADA3, TAGLN2, TBCB, TC2N, TCEA3, TCEAL2, TCEAL4, TCEAL9, TCIRG1, TCN1, TCP1, TDP2, TECR, TENT5A, TERF2IP, TESC, TFF3, THAP4, TIMM17B, TIMP1, TIMP3, TM2D3, TM4SF1, TM4SF4, TMBIM1, TMC5, TMCO1, TMED10, TMED4, TMEM109, TMEM123, TMEM176A, TMEM176B, TMEM208, TMEM230, TMEM37, TMEM41A, TMEM59, TMEM60, TMEM9, TMEM97, TMOD1, TMSB10, TMSB4X, TMX1, TMX4, TNFAIP8, TOLLIP, TPD52, TPD52L1, TPP1, TPR, TPST2, TPT1, TRAF4, TRAPPC2L, TRIM47, TSC22D1, TSPAN2, TSPAN7, TSPYL2, TSR2, TTC3, TTC8, TTR, TUBA1A, TUBA1B, TUBB, TUSC3, TVP23B, TXN, TXNDC17, TXNL1, UBA2, UBC, UBL5, UBQLN2, UCHL1, UGDH, UQCRFS1, USP11, VAMP8, VAT1, VDAC3, VGF, VOPP1, VWA5A, WFS1, WNT4, XRCC6, YBX3, YIF1A, YWHAE, YWHAH, ZBTB38, ZFP36L1, ZFR, ZNF483
Column: mmc3.xlsx-acinar-Gene

Paper: PMC8858708 (part 1 of 2)
